Paper: PMC2653620
Gene lists read by software from the paper's tables and supplementary files (Rummagene). Names were converted to human gene symbols, whatever the organism studied; row order is not kept.

Column: v1.xml-Table_2-Unnamed_0
Genes (5): HDAC1, HDAC11, HDAC4, SIRT1, SIRT2

Column: v1.xml-Table_2-Enzyme
Genes (13): HDAC10, HDAC2, HDAC3, HDAC5, HDAC6, HDAC7, HDAC8, HDAC9, SIRT3, SIRT4, SIRT5, SIRT6, SIRT7
